Paper: PMC5580222
Gene lists read by software from the paper's tables and supplementary files (Rummagene). Names were converted to human gene symbols, whatever the organism studied; row order is not kept.

Column: 12916_2017_Article_929.nxml--Unnamed_0; 12916_2017_929_MOESM3_ESM.docx-0-Gene
Caption: In order to overcome the confounding effect of tumor purity on intrinsic radioresistance [**1**]  List of 13 genes differentially expressed in tumor versus normal head and neck mucosa, associated with in vitro and in vivo radioresistance in human papillomavirus (HPV)-negative head and neck squamous cell carcinoma (HNSCC)GENECSTF3ST3GAL5UFD1LCCDC60FAM81AFGD2HS3ST6ITGB7PRR15LSCGB2A1SCNN1AST6GALNAC1VILL
Genes (13): CSTF3 ST6GALNAC1 PRR15L SCNN1A VILL FAM81A UFD1 ITGB7 CCDC60 ST3GAL5 HS3ST6 SCGB2A1 FGD2
